Source: Rummagene, which extracts columns of genes from supplementary tables. Genes are given as human symbols even where the study used another organism, and not in the table's order.

Genes (5): CD99, ICAM2, SELE, SELP, ICAM1
Column: 12987_2022_342_MOESM4_ESM.docx-1-Unnamed_1
Caption: iBECs were seeded at density of 1 × 106 cells/cm2 on a 2**4**  Additional file 4: Table S1. Detailed information about antibodies used in the study. Table S2. Median Fluorescence Intensity (MFI) of immune cell adhesion molecules with and without stimulation

Paper: PMC9161615
